Source: Rummagene, which extracts columns of genes from supplementary tables. Genes are given as human symbols even where the study used another organism, and not in the table's order.

Genes (98): C1QC, MBNL3, RAB3IL1, LTB4R2, CPED1, MAN2B1, C3, TLR9, FBP1, OLFML3, TREM2, ABI3, EGF, MANSC4, HFE, PLAU, TMEM106A, CHAD, PLD4, PTAFR, ARHGAP22, CSF1R, TDRD1, ARHGAP6, MLXIPL, SUSD3, FCGR1A, BATF3, GPR34, UNC93B1, ADAP2, TSPAN32, SOWAHD, FCGR3B, AIF1, CALCR, IRF8, FGD2, ULK4, TXLNB, CASP1, LYL1, CARD9, CX3CR1, VWA2, BLNK, RGS10, NRK, PRRG4, HPSE, PYCARD, NINJ1, ESYT3, ZFHX3, TLR1, STAP1, HK2, GPRC5C, SLC2A9, SCIN, IRX6, ALOX5AP, LPAR5, IL6R, GNGT1, FBXO48, FGL2, HAVCR2, C1QB, CEBPA, SH2D4B, SLC2A5, LPCAT2, TIFAB, PTGS1, GUCY2D, RPGRIP1, ST14, DMP1, CCL8, PALD1, CD180, TGFBI, P2RY13, ARL11, P2RY6, CMKLR1, ITGAM, TLR6, TNFSF15, LTC4S, RUBCNL, C1QA, P2RY12, SIGLEC10, ABCC3, CLDN15, NLRP3
Column: GLIA-71-334-s014.xlsx-TableS15_kmeans_cluster_pig-gene
Caption: genes into 5 clusters for each gene list (Figures 8 and 9 and Tables **[Link]**)  Table S15 kmeans cluster pig  Click here for additional data file

Genes (118): GPR34, RGS10, SLC2A9, TAGAP, OTULINL, BLNK, EGF, CLDN15, STAP1, LTC4S, NLRP3, TDRD1, PTAFR, HK2, P2RY13, UNC93B1, MBNL3, SIRPB2, P2RY12, TREM2, TIFAB, NINJ1, PYCARD, MPEG1, TGFBI, TLR6, PRRG4, HFE, GUCY2D, P2RY6, CMKLR1, DMP1, HPSE, FGL2, ULK4, HAVCR2, PTGS1, TLR1, FCGR1A, CPED1, SLC2A5, FBP1, MAN2B1, ITGAM, PLD4, PLAU, ZFHX3, BATF3, MS4A4A, C1QA, CALCR, LRRC25, LYL1, FGD2, SOWAHD, MILR1, CARD9, TXLNB, ARHGAP22, FOLR1, LTB4R2, MS4A7, ZNF114, AIF1, CHAD, SIGLEC10, LPCAT2, ARL11, ARHGAP6, TNFSF15, RAB3IL1, ADAP2, SCIN, ALOX5AP, SUSD3, CASP1, TNFSF18, LPAR5, VWA2, FCGR3B, MANSC4, CX3CR1, RPGRIP1, CD80, OLFML3, ABCC3, CD180, ABI3, GNGT1, SHLD1, MLXIPL, C1QC, NRK, TSPAN32, IL6R, TLR9, GPRC5C, ST14, ADORA3, CALHM6, NPAP1, PALD1, C3, ESYT3, IRX6, TMEM106A, RUBCNL, ZNF710, CSF1R, ADA2, FBXO48, IRF8, CEBPA, SH2D4B, CCL8, SLC49A3, C1QB, VSIG4
Column: GLIA-71-334-s019.xlsx-TableS4_pig_microglia_enriched-Gene_name
Caption: created a stringent set of 239 genes comprising the pig microglia‐enriched gene list (Tables **S4**)  Table S4 pig microglia enriched genes stringent  Click here for additional data file

Genes (109): CALHM6, SOWAHD, CCL8, PALD1, C1QA, MLXIPL, SHLD1, SLC2A5, CARD9, BLNK, IRX6, SLC2A9, TLR1, TNFSF18, TMEM119, HAVCR2, HFE, RAB3IL1, BATF3, LTC4S, GUCY2D, ARHGAP6, TGFBI, LAIR1, ABCC3, CD180, MILR1, RGS10, PTAFR, PRRG4, PLAU, CALCR, VWA2, ADAP2, UNC93B1, SUSD3, MANSC4, LTB4R2, VSIG4, MS4A7, IL6R, ABI3, NLRP3, FBXO48, TREM2, LRRC25, SIRPB2, TAGAP, CMKLR1, PYCARD, ADA2, CEBPA, ZFHX3, OTULINL, NRK, OLFML3, P2RY12, TMEM106A, RUBCNL, AIF1, FGD2, CLDN15, ARHGAP22, RPGRIP1, C1QB, STAP1, MBNL3, ITGAM, TXLNB, ESYT3, FBP1, SCIN, SLC49A3, C3, IRF8, GPR34, GPRC5C, TLR6, LYL1, ULK4, ST14, ZNF710, C1QC, FGL2, TMIGD3, LPCAT2, GNGT1, HK2, CD80, EGF, CPED1, TDRD1, LPAR5, PLD4, CHAD, SH2D4B, HPSE, NINJ1, P2RY13, PTGS1, P2RY6, TSPAN32, CSF1R, TNFSF15, CX3CR1, ALOX5AP, TIFAB, ARL11, DMP1
Column: GLIA-71-334-s019.xlsx-TableS4_pig_microglia_enriched-human_orthologue
Caption: created a stringent set of 239 genes comprising the pig microglia‐enriched gene list (Tables **S4**)  Table S4 pig microglia enriched genes stringent  Click here for additional data file

Genes (1709): ECE1, PACC1, DUSP2, DDX60, PCLAF, HYCC1, FBL, TIAM2, FN1, SH3KBP1, HSF4, MMP28, GPR132, RGS14, MLXIPL, PMP22, SPC24, TYMS, ERF, DENND4A, AGAP2, ZNF516, SULF1, SDC2, CTLA4, MICALL1, VDR, SFT2D2, NECTIN2, CD69, LGMN, ZNF853, DAPK1, SMPDL3B, RPS6, GGT7, COLGALT2, MOB2, PTX4, TCF7, GRAMD2B, ZNF606, STX1A, DAGLA, ST8SIA5, SERPING1, FER, PRDX6, MEF2A, SLC2A3, S100A6, OFD1, CXXC5, IFIT5, SPNS2, SCML4, QSER1, CPED1, EPN2, LIMS1, ADAM28, SCLY, RPL8, RASSF8, GDPD5, MARCHF2, NAP1L5, ITK, NOS1AP, IL1RAPL2, NF1, MACROH2A1, SELL, ZNF84, ITSN1, IMPG2, PROS1, NFKB2, LIN9, RALGAPA2, TRIM44, POLE, SLC4A4, ZBTB20, ETS2, IKBKE, LPIN1, AUTS2, HLA-DOB, CD180, NLRP12, RASGRP3, ARMCX1, DUOXA2, CCDC8, HFE, IL1RAP, CMKLR1, TCN2, CD37, KLF4, LRP6, CFP, ETS1, CD59, ARHGAP15, WDSUB1, ECM1, TNFRSF17, FCMR, CBLB, PI4K2B, GPR55, RFTN1, BRI3BP, BANK1, FAM117A, FCRL5, BCAR3, CD79B, ZNF461, ZFPM1, RHOU, PYCARD, PYGL, BCL11A, ATP2B4, CXCR5, CD5, HK3, SBF2, FXYD5, ASPM, ADORA3, TSPAN5, CXCL10, ZNF367, ACOT11, RALGPS1, SLC1A3, LRRK1, SLC7A5, INTU, CCDC9B, ARHGAP21, RASGRP2, TMEM8B, MZB1, SLC4A11, ARG1, FUOM, SYCP2, ZNF555, RPL10A, PFN1, TNFRSF19, NUAK2, HMMR, CENPH, RPS19, ARF6, CDC25B, IL10RB, PAFAH2, KIFC1, FFAR2, PMAIP1, FAIM, OMG, OPHN1, CCL8, FANCD2, ARHGAP30, SYNJ2, DMP1, PCDHAC2, CD1D, MPDZ, SLF1, SUOX, PPM1J, SELENBP1, ADAM22, CNPY3, PHKG1, TCEA2, RPL18A, RAB32, CDCA7L, H2BC11, ATG4C, UBE4A, MAN2A2, ADAM8, LRRC4, BATF3, ARHGAP6, PRKCE, PNP, SLC1A4, HOPX, GNB4, KLF11, GJC3, MAN1A1, IQGAP2, PRICKLE2, ST7L, GPR171, FAR2, RPL32, FOXM1, LGALS8, WWC2, FOXO1, KCNMB1, MEF2C, SUN2, PKDCC, GMPR, KCTD10, VWA5A, ABLIM1, CASP1, B4GALT5, DLG4, SLC36A1, FITM1, ANKRD33B, CAVIN1, TNFSF13B, HIKESHI, LTC4S, KIF14, GLCCI1, SLAIN1, STXBP2, EPB41L3, TXN, TK1, TRERF1, ZBTB32, TTC7A, ABCD4, LACTB, ZNF496, SCIN, RAB8B, HSD17B11, PTGDR2, MYO1E, PKD2, PLBD1, DPP10, ABCB1, MKNK2, PCK2, BLK, ADGRL2, SDC3, NIBAN1, SETBP1, POU2AF1, EGR2, PLOD1, ELL3, TRPM2, TICRR, ETV7, RCAN3, TMEM123, TSPAN2, SLC16A6, CD55, PLEC, SOCS3, CD300LF, TTC28, TNK1, CKAP2L, CD80, GRAMD4, OTULINL, SLC22A17, SLC25A23, KIF1A, BMPR1A, SLC4A8, ACKR4, ABCG2, MPP7, MASTL, SLC37A3, ITM2B, GPRC5C, OXCT1, PON2, PLEKHG1, MAP4K1, ITGB7, REV1, CCL4, CAMK4, GGA2, ZDHHC14, LPAR5, STEAP3, DHRS3, SMAP2, ACAP1, CTBP2, PRRG4, COLEC12, PECAM1, HS3ST2, PCDHGB5, RCOR2, BCAT1, CHN2, CHST15, PROX1, CREG1, PTPN1, NIBAN2, RAB8A, CD101, POLD1, UTRN, RGS10, DEPDC5, ZNF703, PRR5L, THEMIS, PKP4, NALF2, PET100, PLVAP, FAM171B, SIGLEC10, LLGL2, ARHGAP20, MAN1C1, SLC18B1, S1PR4, H1-3, PFKFB2, MRC2, CD81, ITIH5, KIF11, IMPDH1, ABHD12, SPN, MATK, CAMKK2, IL27RA, GCNT1, PTPN3, ANKRD10, RARA, NOD1, CYFIP2, TPM3, MXI1, DTX4, CLEC17A, TESC, CCL3L1, LRMDA, CTSZ, TIE1, CTNND1, USP21, VSIG4, SLC16A1, TIFAB, ERO1B, CCDC62, ANXA5, PARP8, TP53BP2, AMOT, PABPC1, SIRT2, PRKCA, MMP14, PANX1, HS1BP3, C1orf21, FYN, ANK1, SOWAHD, ADA2, PPP1R16B, ARHGAP22, LRCH1, OPTN, FLNA, DDX49, SMAD9, SLC2A9, GNA12, SMURF1, IL13RA1, CCNF, MAN2B1, GAS7, SUGCT, DUSP4, CD79A, GZMH, ZBED5, TCF4, PYGB, HFM1, RILPL1, TBC1D2, DSC2, SELENOP, RNASET2, SSR4, NCKAP5L, TCF19, TNNI2, GPM6B, ADAMTS10, ZNF655, FLVCR2, SOD2, DNAJB5, BACH2, UNC5B, LIMA1, KLHL42, HNMT, TESPA1, TMSB10, NDRG1, SLC25A43, CD8A, OCRL, UHRF1, CD4, CD163, MAPKAPK2, IL12RB2, KLF3, LONRF1, OSR1, ZNF667, BLTP3B, CLDN15, GNAQ, GNG11, PHKA1, MXD3, CCDC88C, CARF, CNTLN, SMC4, WDFY3, FAM13A, PIK3IP1, CDC42EP3, CIITA, STMN1, C9orf72, PSTPIP1, HIP1R, RHOBTB1, CSF3R, SLC35E2B, NDE1, ARHGAP24, CDCA8, SYNE3, SLC35D1, CEBPD, ST6GALNAC2, ADAM19, TNFSF18, FAS, TSPYL2, SEMA4C, CCDC107, CTTNBP2, UBD, CD72, STAMBPL1, FOSL2, SRGN, HIVEP2, SLC38A7, FNBP1, ADGRG5, TBC1D12, CHST11, SHCBP1, EFHD1, MYOF, AHI1, SCART1, GFOD1, VSTM4, TMEM176B, RORC, CD109, SPATA20, PSMB9, DECR1, CYP4F3, UBXN11, CENPE, BCL2L1, PDXK, FABP5, ATG4A, MERTK, CCDC126, MT-CO1, ARHGEF1, PAM, C1QB, SLC41A2, RAB27A, CDKL5, CD9, CKAP2, PRCP, FCN1, KNTC1, BMP2K, KIF13A, ZNF792, ARHGEF3, CRTC3, LFNG, AFAP1, AKAP6, CKS2, TMC6, CD3D, CLEC7A, ATG16L2, ARSB, TNK2, TMEM120B, UPP1, CYP4V2, ZBED8L, SGO2, CKB, THBS1, THBS3, SLC4A7, TRIO, BPGM, PTCH1, MCM5, SHTN1, MTCL1, ADGRG1, SAMD4A, HDAC7, NEBL, CDT1, OGFRL1, DNAI3, FAM135A, MCF2L, FBXW8, MPRIP, CD2, VRK1, SKAP1, RUNX2, LMNB1, PTGS2, SLCO2B1, ACOT7, CYSLTR2, LDLRAP1, AURKB, DOCK1, ALOX5AP, TMCC3, TMOD3, SHKBP1, CAPN3, DUSP5, ZNF385A, ZAP70, H2AC12, HTRA1, PDPN, EMID1, SMAD1, PLSCR1, GNGT1, SLC12A9, BMF, DST, RSAD2, GNG7, TAL1, IQGAP1, CDC45, FGFR1, IRF4, TNFSF15, UNC93B1, CERS4, SYTL2, PIK3CB, ARRDC4, P2RY6, C3, KCTD15, ACTG1, HSPB1, NR4A3, PTGS1, ZNF35, PLXNB1, CD19, CYTIP, KIT, CEP55, PRPF40B, ITPRIPL1, ZFP92, KCNA3, DTL, MAGOHB, PRKD2, ANGEL1, PTPN21, SCARB2, STT3B, CISH, AMER2, ADGRE1, ABCC3, CDK14, MS4A7, LZTS2, LUZP1, ZNF282, TREML2, IFT140, CTTNBP2NL, TRMT2B, DDR2, C8orf34, TAGLN2, S100A9, MAST4, CHTF18, LIMK1, SHANK2, E2F8, LRP4, HLF, SYTL1, RGS18, EGR1, TNFAIP2, GPR34, DPF3, H3C6, PRSS55, TBX21, SUSD3, STK17A, CCDC91, HPSE, IRX6, SPIB, RASA3, ABCG1, ELL2, VIM, TMTC4, MYBL2, CHI3L2, LDLR, FBXO34, MCTP2, CTSW, ADD3, ACSL4, GPR82, IFNGR1, SGK3, NFKB1, SPECC1, BACE1, DAAM1, DEPP1, TLR6, PTGER4, TNIK, HAVCR2, NINJ1, SPARCL1, FAM20A, EPHX2, SIK1, DAP, CITED2, TONSL, RETREG1, ARL6IP5, MYO1G, CPSF6, ANXA1, NFIA, STAP1, ABCA1, TTC39B, PTAFR, MYB, SOCS1, SIGIRR, PPARA, EGFR, EMB, CIT, PDE4D, PPBP, ARHGAP32, CD247, CORO1A, GINS1, ZNF467, P2RY10, PAK1, ARID5B, ACP5, CRIM1, CYP7A1, ABI3, OLR1, PTPN4, ESPL1, TMEM237, TDRD1, ANGPTL4, PLTP, PDCD1, RPS6KA3, MCM2, MOB3A, CCR2, CPD, POLQ, NCALD, STARD3NL, SLC46A3, BHLHA15, SH2D2A, TLDC2, ITGA5, CSRNP1, NLRP3, HPGD, GPR174, BLNK, PIK3C2B, MRC1, SULF2, LTB4R2, APH1B, CAPN2, SH2D3C, TFPI2, KIF4A, DAB2, TTK, HOMER3, TLR1, MBNL3, FCGR1A, ZMYM6, RBM23, GRAP2, PLD4, CCDC50, PLCD1, CSTB, BUB1, VIPR1, TBC1D10A, DLGAP5, SPTBN1, HS3ST3B1, UCP2, MANSC4, CNN2, ARHGAP11A, GFI1, SYTL3, ISG20, ESYT3, SEPTIN6, TNS3, WFS1, CSF1R, TIMELESS, TMEM86A, SLC40A1, PTPN7, SCD, IKZF2, MPZL1, INPP5B, FCGR3B, IFIT2, HLA-DRA, PTK2, LRRC28, E2F2, AIF1, SRGAP1, GRAMD1B, RDX, RAB11FIP4, ITIH3, UAP1, PTPRG, PADI2, TIGIT, ENPP4, SH3BGRL3, MAP1S, CCR7, LMNA, MRPS25, ARAP3, CRYBG2, CACUL1, TACC3, FCHO2, CPEB3, JAML, SORL1, RORA, EHHADH, BTC, COL1A2, AXL, ABCA13, RAPGEF4, NHERF1, CXCR3, MIMS2, INPP4A, TAGAP, CAPG, PCDH12, RAPH1, IRF8, BTN2A2, TNFSF9, DEPTOR, TRAF5, NME1, LGALS1, C7orf25, ARHGEF12, ZNF768, OR51E1, MMP15, COMMD6, GPR65, TREM2, MYCL, MBOAT2, SPATA13, DNAAF9, STARD13, MFSD6, CDH1, LGALS3, RPLP0, SFMBT2, SERPINI1, ARHGEF10L, CLEC2B, PHACTR2, NDUFC2, GSS, CX3CR1, IL7R, MAB21L2, ZNF879, ULK4, SLC46A1, FANCI, CD226, CDCA5, GLIPR2, ZBTB47, ZCCHC14, ADAM12, CSGALNACT2, UNC13D, TXNDC5, E2F7, ZNF831, CRTAM, SLAMF1, OLFML3, RPS5, DMXL2, SEMA6D, ZDHHC23, ARRB1, PHLDA1, TBC1D10C, KANK1, PPP1R3D, TFRC, L1CAM, WASF2, TXLNB, SLC49A4, MLLT3, EZH2, B4GAT1, AHRR, DYRK3, FGF1, BHLHE41, GRB10, CARMIL2, VSIR, RBL1, IL12RB1, CCR6, ZNF251, RGS9, SLC9A7, NCAPH, LAMB1, PRC1, SIRPA, AKR1B1, TMEM154, ANXA4, SBK1, TTC39C, TAF4B, HIVEP1, RPS6KA2, CAPRIN2, CXCR4, EHF, SPC25, RPL7A, HIP1, PELO, SLAMF6, CADM1, CALHM6, CCNB3, JDP2, SLAMF7, INF2, TNFRSF25, LAX1, GATM, MAP3K1, TBL2, SLC15A2, ACVR1, OSBPL1A, SPNS1, KIF23, P2RX5, CD3E, TP53I11, UBE2S, SGO1, RASAL1, PTPRJ, FLNB, MAPK6, SLC2A8, PFKP, PDLIM7, GAB1, TNFAIP3, CD96, MYO5A, KLRK1, CA13, NAP1L3, TNFRSF21, ETHE1, COL15A1, SIAE, PRKCQ, CXCR6, SMARCA1, INCENP, CARD9, IL1A, IFIH1, NRK, CARS1, UBE2J1, CHAD, RIN2, ACSS2, EFNB1, IL6ST, ZNF862, SH3TC1, ETV1, ARAP2, NPAP1, EGFL6, MILR1, YBX3, UNC119, RALGPS2, PLCL1, CD6, DYNLT3, FRMPD1, ESYT1, MNDA, CDNF, RUBCNL, SARS1, GALNT1, NAV1, PDGFB, LY9, KCNAB2, CST3, RGL1, MAP4K3, SAMHD1, ZFHX3, RASGRP1, MCEMP1, CAND2, ACCS, TEDC1, SATB1, MDFIC, PHLPP2, ACTN4, ZNF114, SMPDL3A, CLIC4, EHD1, KCNT1, LCN2, SLC41A1, UBASH3A, EZR, TOX, JAKMIP1, CDR2, COXFA4L3, CSF1, PLAU, RBFOX2, MICAL1, GBP1, SOBP, TMEM47, ARHGEF18, MARCKS, ICOS, KIAA1549, BCL3, USP9X, ZNF268, NKG7, MYO6, GRK5, B3GALNT1, SEPTIN8, SNED1, SLC25A28, ENTPD1, ARHGAP12, GATA3, PCGF5, DIP2C, NFIX, ARHGAP27, LDHD, TRAF3IP2, ADAP2, ISOC1, ZNF710, CAMK1, ABCC5, C1QA, SLC35H1, SV2C, H2AX, NCKIPSD, CD38, MYADM, NIPA2, FMN1, TRAF4, GCH1, FGD2, ITGAV, A2M, TMEM144, NRP2, CRYBG3, A4GALT, DRAM2, STARD8, CCDC88A, R3HDM4, NCAPG, VASP, SLC29A3, EGF, TBXAS1, AIFM2, CD74, TRIM14, ARL11, CDC42BPB, TOP2A, ABCD1, PAX5, MS4A4A, NEGR1, ZNF683, GPHN, MEIOB, CTTN, SLA2, KLF8, RHEX, EML2, TUBB4B, ATP10A, PLD1, CRIP2, C1QC, ADGRE5, RPGRIP1, P2RY8, CEBPB, FARP2, ORC1, ANO9, MVB12B, EMP3, PTPRE, TES, RBM38, FOXP1, CDKN1A, SLC9A1, COX4I1, ADGRE3, FHL3, HK2, DEF6, BICDL1, JAZF1, FSCN1, FAM111A, MTBP, DPP4, SPRED1, JAG1, ZFR2, VWA2, GEN1, TNIP1, EME1, ZNF568, RNF128, FGF13, TJP1, ANTXR2, NT5C, IGFBP4, ZNF219, AQP3, COL5A1, PPA1, CPM, BCL2A1, SPOCK2, ASNS, NLRC3, TSPAN7, RPS8, RRM2, FRMD4B, TPX2, SLC16A7, ADRB2, KIF20A, CSRP1, KIF22, TGFBI, ADGRL1, SLC8A1, SMPD1, SLC25A24, TRAK1, FZD5, STK17B, DLG5, IL1R2, AEN, OTUD7B, ZGRF1, CEP164, PDE7A, KIAA1328, DAPK2, VOPP1, ARMCX3, SLC27A1, PBX1, BAIAP2, DAB1, SYNJ1, FAM20C, TSPAN13, MOK, S100A4, CHAF1A, RFX2, STK39, SLC66A2, SEPTIN1, AGAP1, ZFP14, LIMD2, CCDC170, SH2D1B, SIGLEC5, ITPR3, FGD1, FMNL2, RHBDD3, NIT2, ODC1, ECT2, ST8SIA4, CTSB, PIM1, LCP1, POU2AF3, ERCC6, CHST2, SEZ6, IL2RG, ANXA6, NCR1, ANXA2, JUP, STAT4, NET1, KIAA1217, FAM43A, ARHGAP9, CDCA2, SLC2A5, FCRL3, CYP20A1, QKI, WIPF1, SLC35F2, EGLN3, KCTD9, SLC49A3, CD28, ZNF3, RNF141, SRM, TTC7B, RHOQ, LOXL3, CCL5, ATL2, NCAPD2, CRACD, GPBAR1, ASB2, ATP6V0A1, PEAK1, CASZ1, SLC1A2, HS6ST1, ARMCX4, SIPA1L2, BHLHE40, RIN3, SHLD1, THOP1, EHD3, MMP24, RESF1, ALDH5A1, CCND1, MPEG1, RPL13A, TNIP3, RGCC, TMC8, TRIB2, ARL13B, ZDHHC9, ZNF260, GRK6, SLC8B1, PTP4A3, CAVIN3, ALDH1L2, ITGB5, ID2, FTH1, P2RY12, MYH3, TPST1, GPR183, DUOX2, ZNF583, ST14, LY75, PLA2G4A, SLC12A2, ANKRD28, CD200R1, FARP1, MDK, IL2RB, SVIL, PGAP2, TMEM176A, UBTD1, TLE5, NUCB1, UBL3, GADD45B, AOAH, RGS16, TPCN1, TNFRSF18, CDK2AP1, DMD, HSPBAP1, GANC, MAP10, GAREM1, SLC11A1, ATP8B4, IL6R, TSC22D2, CD44, AHCY, CEBPA, MTCL2, RELT, SLC23A2, RASSF1, YWHAZ, ABCC1, SH3BP5, KLHDC1, FRMD4A, LRBA, FGL2, PPARG, DOCK5, FNBP1L, FCN2, STEAP4, TKT, ZSWIM7, MMP2, CDC20, CADPS2, FCRL4, HSDL1, PALD1, CD40LG, RHOH, LRRC25, TBK1, TSPAN32, NCAPG2, ADAMTSL4, CTSC, OSBPL3, IFT80, PTPN22, NHSL3, SNX13, ZNF397, CCL24, EIF3F, SIT1, SALL1, LCK, TOPAZ1, CCL23, MTSS2, GPR68, TANC2, SLC37A2, TRAT1, TMEM106A, CD244, ACTN1, ZMYM1, F5, CRYZ, SLC44A1, CTSH, DISC1, NEMP2, TRIOBP, PTPRCAP, PCED1B, MCM4, PMEPA1, XCL1, H2AC21, GSN, TUBA4A, ATP8A1, PLXNA2, MYBL1, IKZF3, SERHL2, SNX18, SRGAP2, BASP1, SIPA1L1, CD48, GUCY2D, ZC3H12A, FJX1, SGMS2, APOE, KCTD17, DOCK7, ABR, EMILIN2, HCST, RECQL4, WEE1, EGFL7, FOLR1, KLF7, AHR, CDYL2, PTGR1, ACSL3, DNAH11, S100A10, ALG8, REL, ITGA4, BIN1, FEN1, EPHB6, CCDC149, SPTAN1, FBXO48, PDGFD, RIPOR2, SYDE1, KIAA0040, NUP210, AGTPBP1, LYL1, HGF, STOX2, RCBTB2, NECTIN1, IL18, SIRAL1, TAC3, CACNB4, MAP4K4, WDR7, EID1, ZNF618, ITGAM, OAS2, SLC25A6, VCAM1, GPR52, PER2, NUAK1, STX7, PLEKHG3, FRY, C21orf91, SLC6A9, GNAS, EAF2, SH2D1A, CECR2, CST7, SPP1, AHNAK2, DIAPH3, LTBR, STK10, RPSA, SLC38A9, BBS10, FBP1, CCDC69, THBS2, RAB9A, ST3GAL6, CHRNB1, STK38, TMEM35B, NPEPL1, IRF6, CRYBG1, CENPA, ZNF25, GCLC, FASLG, PAOX, P2RY13, ENPP1, LTA, GPX1, TLR3, THAP6, SLC39A1, SLC2A13, SCARB1, HDAC9, HMGB2, KLF12, ITGA3, LRP11, ST6GALNAC3, CENPF, PBX3, ZNF641, EMP1, EEPD1, BCL11B, EPB41L2, CD93, SLC5A6, TLR9, KIAA1671, JADE1, ST18, BDH1, GLB1, ALDH2, MMD, DENND2B, ARL4C, NDRG2, CTSL, RPS12, CD276, PRKCH, PPP2R3A, CALCR, NAV3, PALM2AKAP2, EBF1, LPCAT2, SH2D4B, ASF1B, PIK3CG, NAPEPLD, MAGEF1, TIMP1, IRAK2, RPL13, PVRIG, BAZ2B, AIG1, ENTREP1, ZRSR2, SUSD1, VLDLR, PAMR1, NPC2, S100A8, PIK3C2A, KCNK13, CAST, MCM10, ARHGAP17, LEF1, SIRPB2, ARMCX6, NMNAT2, VASH2, ANGPTL1, CRY1, CASTOR1, ZBTB16, LDHA, TP73, SLCO3A1, HYAL1, NR4A1, CRACR2A, F13A1, GNPDA2, PLXDC2, OSBPL11, KIF2C, TRPV2, CLCN5, SLC38A1, ARMC2, CEP170B, E2F1, CLSPN, S100A12, FMNL3, ARHGDIB, RUNX3, ZBTB46, ITGA1, CREM, PARD3B, ITPR1, EGR3, RMI2, RAB11FIP1, SLC39A10, TEC, IL2RA, CCSAP, JCHAIN, WWC3, MOV10, SEPTIN11, CERKL, ARHGAP5, GSR, WNT2B, DNAH10, PCDHGA4, KCNQ5, TXK, KLHL5, DIAPH1, GPNMB, GM2A, NRIP1, PGGHG, KIF18B, AP1B1, TLN2, TMEM71, ARHGEF16, RAB3IL1, MTMR8, DOCK4, CDCA7, ZNF514, PPFIBP2, SYT3, LRRFIP2, KIF15, MAML3, NQO2, MICU3, B4GALT6, UNC5C, TSPO, S1PR2, LAG3, RASA2, PDE10A, ZFYVE16, IRS2, CXCR2, TPPP3, PRDX4, ERAP2, NFIL3, UBE2E2, SLC33A2, ARL5A, OAT, RAC2, VASH1, SLC19A1, MBOAT1
Column: GLIA-71-334-s021.xlsx-TableS1_highly_expressed_in_mic-Gene_name
Caption: the hippocampus (FC >4). A total of 959 genes were more highly expressed (Table **S1**)  Table S1 highly expressed in microglia vs macrop  Click here for additional data file

Genes (170): HAMP, TMC8, CMKLR1, SLC11A1, CD53, P2RY12, C3, KCNQ1, ITGAM, TFEC, TREM2, BTK, EVI2B, RNASE6, CAPG, TIPE2, HCLS1, DHRS9, IL6R, CX3CR1, NCF4, SYTL3, CD69, CD14, EBI3, AIF1, ADAP2, HLA-DQB1, CD4, SLC37A2, TLR7, DOCK8, PLD4, TNFRSF13C, ARPC1B, PTAFR, IL10RA, LHFPL2, ADAM28, TMEM106A, PTPRC, TLR6, LPAR5, BLNK, HLA-DMA, NCF2, SUCNR1, CTSS, ABCC4, P2RY13, SIGLEC11, IL18, TGFB1, SLC2A5, IL13RA1, IRF8, CYTIP, GIMAP4, ARHGDIB, CYBA, LCP1, PLXDC2, SLC7A7, TREML1, LPXN, ST6GAL1, HLA-DMB, CYTH4, SIGLEC10, WDFY4, VAV1, CSF3R, CCR1, ADRB2, SCIN, GPR183, PYCARD, SAMSN1, NAGA, NCF1, DOCK2, AOAH, ELF4, PTPN6, CYTL1, GAL3ST4, CTSC, FGL2, ADCY7, RGS10, MSR1, SASH3, SYK, TRAF3IP3, HLA-DRA, TLR1, LAPTM5, HAVCR2, CASP1, CYBB, GMFG, GPR34, TNFSF8, PRAM1, HK2, RGS18, CD37, PPP1R18, MYO1F, CSF1R, TRIM38, RBM47, C2, FCGR1A, CCR5, HPGDS, RGS1, GAB3, S100A11, SRGN, WAS, STAB1, C1QB, ARHGAP25, SOWAHD, TNFRSF1B, PLCB2, PIK3AP1, TAL1, LYL1, SUSD3, FGD2, IKZF1, HCK, APBB1IP, PIK3CG, TBXAS1, INPP5D, SIPA1, HLA-DOA, TYROBP, IRF5, FCGR3B, CIITA, LY75, ABI3, REEP4, DEF6, B3GNT5, TLR3, PIK3R5, C1QA, RASAL3, SPP1, SLC15A3, ITGAL, ALOX5AP, ARHGAP15, NCKAP1L, CD84, BIN2, LCP2, RAC2, OLFML3, C1QC, CH25H, RHBDF2, ATP8B4, TLR2, TLR5
Column: GLIA-71-334-s020.xlsx-TableS12_kmeans_cluster_patir-gene
Caption: genes into 5 clusters for each gene list (Figures 8 and 9 and Tables **[Link]**)  Table S12 kmeans cluster patir  Click here for additional data file

Genes (54): UBASH3A, PVRIG, RGS18, ICOS, PRKCH, ARHGAP15, BANK1, GPR171, FCRL5, FCRL3, BLK, PTPRCAP, CD96, CORO1A, TBC1D10C, CD28, CD79B, RHOH, CCR6, ARHGAP9, CD2, P2RX5, ITK, CCR7, TBX21, LCP1, S1PR4, CD72, CD48, MZB1, CD3E, SH2D1B, CD79A, CD6, NLRC3, LY9, HLA-DOB, IL7R, CD37, PAX5, PSTPIP1, SH2D1A, CYTIP, CXCR6, FYN, CRTAM, EBF1, CD3D, CD8A, TNFRSF17, HCST, TXNDC5, CD19, TRAT1
Column: GLIA-71-334-s015.xlsx-TableS6_highly_expressed_in_mac-Gene_name
Caption: the major immune cell classes in the ImSig dataset (Nirmal et al., 2018) (Table **S6**)  Table S6 highly expressed in macrophage and other immune  Click here for additional data file

Genes (53): NLRC3, CCR6, CCR7, EBF1, NCOR2, TRAT1, ICOS, FCRL5, RGS18, ARHGAP9, LCP1, CD72, CORO1A, PAX5, HLA-DOB, TBC1D10C, UBASH3A, MZB1, BLK, ITK, CD96, BANK1, PVRIG, PTPRCAP, GPR171, CD3E, CRTAM, S1PR4, CD48, FCRL3, FYN, PSTPIP1, ARHGAP15, RHOH, CD2, LY9, CD3D, CYTIP, CXCR6, CD19, CD28, TBX21, IL7R, TNFRSF17, MS4A1, CD79B, CD37, TXNDC5, CD79A, SH2D1A, CD8A, CD6, HCST
Column: GLIA-71-334-s015.xlsx-TableS6_highly_expressed_in_mac-human_orthologue
Caption: the major immune cell classes in the ImSig dataset (Nirmal et al., 2018) (Table **S6**)  Table S6 highly expressed in macrophage and other immune  Click here for additional data file

Genes (861): OLFML3, ZNF276, GPRC5C, TFPI2, PLEKHO1, LRRK2, UCP2, CYBA, RNF128, EDEM2, IFI44L, HLA-DRA, ADORA3, TRAF3IP3, FMNL1, RIN2, NLRP3, LRP10, CCRL2, RBM47, MVP, FAM78A, PNRC1, FMN1, OSTF1, RNF122, HASPIN, IFI30, LGALS3BP, ST14, LTBR, CEBPA, FYCO1, AKNA, ADRB2, CASP8, GMFG, PMAIP1, ALPK1, RASA3, SH3BP2, CISH, ARHGAP6, GSDMD, SINHCAF, GEMIN7, PLP2, PMP22, CD40, RPS6KA1, SH2B2, B3GLCT, SYT6, IRX6, TAF8, SH2B3, HERC6, SCAMP2, RELT, SBNO2, NMI, SERPINB1, P2RY13, CTSS, B3GNT3, SOAT1, BIN2, ARL11, UBA7, PTPN18, TMEM140, VWA2, SYK, TNFRSF11A, ST3GAL6, TPST2, SEC11A, PIK3R6, CPED1, PARP14, NCF2, NABP1, DISC1, SMAP2, UNC13D, FGL2, IRF7, LMBR1L, MFNG, ARRB2, FRMD4B, RPF1, ALOX5, PRDM1, ZBP1, GATA5, RAB3IL1, KLF10, TYROBP, DALRD3, HECA, BAZ1A, ACSL5, DHRS9, TRIM21, ABCD1, ALG13, KCTD18, LRRC18, DOCK8, DRAM1, FES, MANSC4, ADAMTS10, IL1RAPL2, LGALS8, HSD17B1, IL17RA, ADA2, ARAP1, RPGRIP1, KDM7A, BTK, SGMS2, ZNF655, PLVAP, A2M, ACRBP, RSRP1, RNF166, NINJ1, GGA2, EDEM1, WAS, ERO1B, SERPING1, LY75, FGD3, NCOA3, SERPINF1, GRN, CD2, TRIM38, CMTM7, DDX49, ARHGAP17, IL17C, DNAJC5B, TIPE2, SNX18, TSPAN7, TXNIP, APEX2, KCNK6, IRAK2, TNFSF13, CARD9, DENND1C, PLCG2, APOBR, PARP12, CARD11, CRLF3, PLA2G4A, GNGT1, GIMAP8, PIM1, ZNF3, GIMAP1, LRRK1, CMKLR1, LTB4R2, MKI67, GUSB, NFKBID, CYRIB, IRF9, EGF, TLR3, ADAP2, ZMYM1, IKBKB, ARHGAP18, CCR5, PPP1R18, ATP10D, HCLS1, TAL1, CORO1A, CASP1, TMEM176A, TMCO6, IRF1, LPCAT2, INTS6L, HDAC10, PLIN2, IL6R, RHOQ, PLD4, TRAF1, ARHGAP27, MAML3, ITGAM, PREX1, CLK1, PTPRCAP, ST3GAL1, VASP, ACVRL1, P2RY11, FGR, DENND2D, H2AC6, TNFSF12, IFNAR2, CHST12, CSF2RA, DPP10, CALHM2, HHEX, PRKD3, JUNB, OAS2, PTGDR2, ARMCX6, TCIRG1, ARHGAP25, PLXND1, LOXL3, EVI2B, HERC5, UBE2E2, TTC31, MRC2, STK26, CD74, SLC36A3, ATP2A3, AGTRAP, SCPEP1, PTGER2, STARD8, SCIMP, TRABD, GNG11, INPP5D, MX2, BMP2K, INPP4B, SLC29A3, ELF4, BACH1, GPC5, EGFL7, FLI1, GIT2, CDH23, EPB41L2, AXL, ICOSLG, CNPY3, TIFA, STAP1, GCNT1, CYTH4, TNFSF8, NFATC1, IL27RA, CCR1, PLTP, PTPN6, CLDN15, FCRL1, PTAFR, IFI6, SLC12A9, RAB32, SH3TC1, STX7, PRCP, NCF1, DERA, CRYBG3, MAF, NFKB1, CD14, GPR35, MS4A7, ZBTB46, CLCN5, SPINT2, NFE2L2, ARRDC3, PLEKHO2, SIRPA, SLC49A3, MCOLN2, HDAC1, TRIM25, GNG10, CD80, PSMB8, DOK1, SAMSN1, B4GALT1, IGSF6, ABCC3, H2BC5, LGALS9, LYN, GPSM3, IRF5, NFKBIE, BATF3, PRMT2IP, ANKRD44, TBC1D2B, IER3, SLC1A5, DNASE2, HTRA1, HPGD, ARHGAP22, ARHGAP4, KCNK13, TRPM2, RUBCNL, ARHGAP12, DTX2, PDE3B, SLC15A3, ESYT3, ZFPM1, FMNL3, PLEKHF2, RASSF5, COTL1, ZC3H12D, CYBC1, ZNF274, TLE3, CASP10, LSP1, MAP3K8, TENT5C, CREG1, TUT7, IKZF1, TDRD1, TMSB10, PDLIM2, APBB1IP, FCHSD1, ADAM28, ZNF251, CSF1R, NRROS, TP53, RNF125, SIPA1L2, TSPAN32, PLCB2, CAVIN1, ARHGAP24, RAP2C, IRF8, ITGAE, SLC46A1, OGFRL1, BHLHE41, TMEM156, FRMD4A, POU2AF3, SIGLEC10, CD180, ERAP1, EPSTI1, RHOG, CDC42SE1, CLN3, TMEM86A, MOV10, DRAM2, MS4A4A, ARSB, TGFBI, MILR1, ARID3A, HVCN1, TSC22D2, PRF1, SKAP2, ZNF114, GGTA1, PLAUR, TRIM14, CGAS, PALD1, CD48, ITGB2, RBM3, ZFHX3, FERMT3, SLC46A2, INSYN2B, DERL3, SLC4A7, GK, MOB3A, ZFP36L1, FRMPD1, PIEZO1, HK2, CCL8, RCSD1, NFATC2, WASF2, CCDC69, IFIT2, ARHGAP9, SIPA1, MACROH2A1, MAN2B1, PDE7A, SLCO2B1, TMEM243, CLEC2D, SNX20, USP9X, KYNU, IRF3, UNC93B1, WDFY4, TNFSF15, HMOX1, ATG4A, PLAGL1, PRKCD, TAGAP, CHAD, TENT5A, CD37, MANBA, SCIN, LCP2, CNN2, CD22, DTX3L, TIE1, GIMAP4, SIRPB2, C5AR1, DOCK2, WASHC4, NEMP1, ORAI1, CAPN3, ENTREP1, LTC4S, TGFBR1, GPR84, ARHGAP15, FRAT2, NPAP1, MERTK, LBR, MAP3K5, ARID5A, CDH1, TGFB1, ARPC1B, NFKBIZ, BCL2L11, DMP1, NBEAL2, ALOX5AP, TNFAIP3, SPI1, ADAMTS14, ZNF385A, MBNL3, MGAT4A, GALNT1, TLR2, DOP1B, ZNF710, TREM2, PRRG4, PTBP3, IL16, COL1A2, CDK6, H2BC21, EZH1, RAD51B, GM2A, RNASET2, ADGRG1, ITGAL, NIPA2, SAP25, BST2, NAGK, SLC2A9, VAV1, RHBDF2, CFLAR, MICAL2, PRPF4, MAP3K14, TSPAN14, LAT2, FBXO40, RAMP2, TGFBR2, ELK3, ZMYM6, SGK3, HOMER3, THEMIS2, IFITM1, NOD1, CASS4, SEMA4A, P2RY6, ADGRE5, SERTAD3, F11R, MCM3, ECE1, RNPEP, PTGS1, FCGRT, SHFL, ATP6V0E1, IL10RA, CFD, FAM20A, SLC16A13, PTPN9, CERS4, TYK2, RAC2, HFE, PLEKHF1, ARAP3, DAPP1, FMO4, ST6GAL1, HPS6, CD86, SLC75A1, IFNGR2, ABCA1, CCNL1, PML, IFI35, SLC16A3, HACD4, PARP9, ADPRH, HGF, JAK3, ABI3, CCL23, CTSO, MTCP1, CD81, HAVCR2, DDB2, PIK3CD, CALHM6, CIITA, GNAI2, NAP1L5, PPM1J, CBFA2T3, PPFIBP2, ASAH1, PHF11, GCNT2, PPM1M, FHOD1, SLC2A5, BLNK, TLN1, PHKA1, NPC2, NAV3, LAPTM5, MYC, SMURF1, TFEC, ACSS2, THBS2, TNFRSF13C, CCDC88B, GLRX, NECTIN2, ERCC6, RXFP4, TNFAIP8, SMAD3, HAVCR1, ZDHHC20, PSMB10, PRAM1, PYCARD, NAAA, ALG8, NRK, OSBPL11, SLC8B1, C2orf68, TMEM131L, FAM111B, SLC43A3, MYO1F, SLC46A3, HPSE, SOWAHD, RASSF8, MEF2A, LRRC25, RGS19, WDR81, SLC25A28, GNAS, FBP1, GK5, C1QC, NCKAP1L, CD58, ZBTB24, TLN2, ELF1, C1QB, VSIR, ARRB1, FBXO48, P2RY12, PACSIN2, ETV6, TREX1, CST3, TLR1, SLC29A1, PARVG, DNASE1L1, IFNGR1, STAB1, TOR4A, TRIM22, EEIG2, MYD88, MAML1, GAB3, STAT5A, SALL1, JUP, ICAM2, TMEM176B, IL18, VSIG4, PHTF2, CALCR, SH2D4B, FCER1G, LRP4, MEF2C, SASH3, TMEM109, CLN5, CSF3R, ICAM1, RASGRP4, TNFRSF1A, CITED2, SCYL3, CCDC8, C2, FGF1, KDM5D, TGIF1, CSK, CD1D, TEP1, EML3, SPON2, CTTNBP2NL, MOB3C, DENND3, MLXIPL, CX3CR1, DHRS3, SETX, LCP1, TSC22D3, MMP2, SLC12A7, VAV3, ETS2, IRAK4, STAT6, AMPD3, RGS10, CMTM3, SLA, REL, BCAR3, LPXN, NCF4, UBALD2, PKN1, AVPR2, SLC7A7, CXCL16, RAB11FIP1, COLGALT1, CSF2RB, ZNF467, TMEM106A, EHD4, SHLD1, ARHGDIB, IRF2, LRMDA, CCND1, SRGAP2, CEBPB, PLAU, ERAP2, CD84, STK17B, OSBPL9, DTX4, ZNF703, POLD4, HCK, SGPL1, CYBB, FCGR1A, SUSD6, NPL, ST6GALNAC4, PLEK, AIF1, ZNF217, KLHL6, CXCL10, TNFSF18, ULK4, MMP14, NPEPL1, ZFP36, LRCH4, FGD2, RIN3, TXLNB, RILPL2, MPEG1, LYL1, FOLR1, MOB1A, FKBP5, RHOBTB1, RGS9, ZFP36L2, FCGR3B, CTRC, DUSP6, TNFSF14, RIPK1, RCBTB2, TIFAB, APOBEC3B, TASL, POGLUT3, ARHGAP30, GUCY2D, PIK3R5, B4GALNT2, POU2F2, TTF2, DOK2, SLC16A5, PIK3CG, ITM2B, EHBP1L1, C1QA, NAPSA, MTMR14, B2M, RUNX1, TLR9, FCHO1, TMEM35B, RASAL3, NAGA, FYB1, NUP210, HSPBAP1, PCED1B, AHNAK2, PDK3, GMIP, IL13RA1, IL4R, TNFRSF1B, LMO2, RNF135, TLR4, MLXIP, PTPRC, NECAP2, EGFL6, CD68, SP110, GNA15, ARHGAP45, ACSF2, MSTO1, CYP4V2, STK10, S100A11, EIF4EBP1, SAT1, SLC66A3, SRGN, RIPK3, PDCD1LG2, SLC16A7, TESC, OTULINL, TTF1, SMAD7, VCAM1, ARHGEF39, MAPKAPK3, CTSD, CD53, ANK1, LPAR5, PIK3AP1, ADCY7, FAM13A, PTPRJ, MCUB, GPR34, ENTPD1, C3, BMF, H6PD, TLR6, SUSD3, ANKRD10, LRCH1, DHX34, RGS1, ANO6
Column: GLIA-71-334-s017.xlsx-TableS2_highly_expressed_in_mic-Gene_name
Caption: were more highly expressed in isolated hippocampal microglia compared to hippocampal whole tissue (Table **S2**)  Table S2 highly expressed in microglia vs tissue  Click here for additional data file

Paper: PMC10087207 (part 1 of 2)
